Gene lists read by software from the paper's tables and supplementary files (Rummagene). Names were converted to human gene symbols, whatever the organism studied; row order is not kept.

Genes (96): ABCC3, ACTN2, ADH1A, ADH4, AKAP10, AKR1B10, ALPL, APOC3, ARSF, C1S, C9, CALML3, CD99, CDH13, CES1, CIRBP, CKMT1A, CLDN2, CLEC18A, CLIC5, CMA1, COL14A1, COL6A6, CPA3, CPNE6, CREBBP, CRYAB, DDN, DHRS4L2, DPEP1, DPYD, DSC1, EHD3, EMCN, ERP27, FBLN5, FERMT1, FGF1, FTH1, FTL, GCDH, GDF15, GSTA1, GYS1, H1-3, H1-5, ITGB6, JCHAIN, KRT1, KRT6B, KRT9, LTBP2, LYVE1, MAGI2, MMP7, MRC1, MRC2, MUC13, MYBBP1A, MYCBP, NDUFA2, NEBL, NPHS2, NQO1, NT5C1A, PDLIM2, PDLIM3, PLSCR4, PODXL, PROM1, PTGIS, PTPRO, RAB3A, RASAL1, RBP4, SERPINE2, SFRP1, SFT2D3, SLC34A3, SLC39A9, SLC5A8, SPON1, SPP1, TBC1D2B, THTPA, TMPRSS4, TNXB, TOR4A, TPSAB1, TUBB4B, UCHL1, UMOD, VKORC1, VMP1, WASHC2C, YIPF5
Column: 12967_2025_Article_6695.nxml-Table_2-UPREG

Genes (21): AAMP, AKT2, CASP1, CASP8, CD14, CD163, CUL1, HMGB1, HSP90AB1, IGFBP7, IKBKB, ITGA3, MAP2K1, NFKB1, PPP2R1A, PYCARD, RELA, SUGT1, TMED5, TRAF2, UBE2N
Column: 12967_2025_Article_6695.nxml-Table_4-PROTEIN

Genes (696): AADAT, AARS2, ABCA6, ABCC3, ABHD12, ABHD4, ABHD5, ACADM, ACADSB, ACSL4, ACSL6, ACSS2, ACTN2, ACTR1B, ADAM17, ADAR, ADH1A, ADH1B, ADH4, ADPGK, AIF1, AKAP1, AKAP10, AKAP12, AKAP13, AKAP9, AKR1B10, ALG1, ALG11, ALG2, ALG8, ALG9, ALPL, AMIGO1, ANG, ANKRD13A, ANKRD17, ANO10, ANP32E, ANXA3, AOC3, AP1M2, APIP, APMAP, APOBR, APOC3, APOH, APOO, ARHGEF1, ARHGEF15, ARHGEF17, ARHGEF28, ARHGEF6, ARL1, ARL6IP4, ARMCX1, ARMCX2, ARMCX3, ARSF, ASCC3, ATAD1, ATG14, ATG2A, ATG5, ATG7, ATL3, ATM, ATP13A1, ATP1A2, ATP5F1B, ATP5IF1, ATP6AP1, ATP6AP2, ATP6V1C1, ATP6V1D, ATP6V1E1, ATP9B, ATPAF2, AZGP1, BAD, BCKDK, BCLAF1, BECN1, BIRC6, BMS1, BNIP3, BPGM, BRIX1, BRK1, BTAF1, C11orf58, C1S, C5, C6, C7, C8B, C8G, C9, CA2, CAD, CADM4, CALML3, CALML4, CAP2, CAPG, CAPN5, CAPS, CASP1, CASP8, CASR, CBFB, CBR4, CCS, CD14, CD163, CD1E, CD74, CD99, CDH1, CDH11, CDH13, CEACAM1, CEBPZ, CEP44, CERS4, CES1, CHD4, CHL1, CHLSN, CHMP2B, CHMP4A, CHORDC1, CIAPIN1, CIRBP, CLCC1, CLCN3, CLCNKB, CLDN2, CLEC18A, CLIC5, CLIP2, CLTA, CLTB, CLYBL, CMA1, CMC1, CNBP, COG2, COL14A1, COL15A1, COL3A1, COL4A1, COL4A2, COL4A3, COL4A4, COL6A1, COL6A2, COL6A3, COL6A6, COMMD10, COPG2, COQ3, CORO1A, CORO7, COX4I1, COX5A, COX6B1, COX7A2, COX7A2L, CPA3, CPNE6, CREBBP, CRELD1, CRYAB, CSTB, CTBP2, CTNNBL1, CTSD, CUL7, CWC15, CXCL14, CYB5A, CYSTM1, CZIB, DAD1, DDN, DDX21, DENND4C, DEPTOR, DHRS4L2, DIDO1, DIP2B, DNAJA4, DNAJB1, DNAJB4, DNAJC16, DNM3, DPEP1, DPF2, DPYD, DPYSL2, DSC1, DYNLT1, EARS2, ECHDC2, EFEMP1, EFEMP2, EHD3, EIF4G3, ELMO2, EMCN, EMID1, EMILIN1, EML3, ENGASE, ENPP1, EPB41L2, EPCAM, EPM2AIP1, ERP27, ETHE1, EZR, FAAH, FAF1, FAM151A, FARP2, FASN, FASTKD5, FBLIM1, FBLN1, FBLN5, FBN1, FBXW8, FDXR, FERMT1, FGF1, FKBP9, FLAD1, FLNB, FMO3, FOLR1, FOLR2, FRAS1, FRMPD1, FTH1, FTL, FUBP3, FUNDC2, GABARAPL2, GALK1, GALNT10, GBF1, GCDH, GCSH, GDF15, GDPGP1, GET4, GFPT1, GFUS, GGCX, GGT5, GIMAP8, GLRX2, GLUD1, GLUD2, GLUL, GLYATL1, GMPPB, GNAI1, GNB1, GNB4, GNG2, GNG5, GOLPH3L, GOSR1, GPD1L, GPX4, GRN, GSPT1, GSTA1, GYS1, H1-3, H1-5, HCFC1, HDAC4, HDHD3, HEXA, HEXB, HIP1, HLA-A, HNRNPAB, HS6ST1, HSPA13, HTATIP2, HTT, IAH1, IDH3A, IDH3B, IDH3G, IFI16, IFITM2, IGFBP7, IMMT, INPPL1, INTS1, INTS3, IREB2, IRF2BP2, ITGA2B, ITGA3, ITGB4, ITGB6, ITPA, JMJD6, KCNJ15, KCNJ16, KDELR1, KHNYN, KIDINS220, KIF1C, KIFAP3, KRT1, KRT18, KRT6B, KRT7, KRT8, KRT9, LAMA2, LAS1L, LASP1, LCP1, LDHA, LEMD2, LIMS1, LMBRD2, LMNB1, LONP2, LPCAT3, LRP1, LRRC59, LRRFIP1, LSM3, LSP1, LTBP2, LYVE1, MACROD1, MACROH2A1, MACROH2A2, MAGED2, MAGI2, MAN2B1, MAP2K1, MAP4K3, MAPT, MARCKS, MARCKSL1, MAT1A, MATN2, MBNL1, MBOAT7, MCU, MDH2, METAP1D, MFAP2, MFAP5, MGLL, MGP, MGST3, MICAL3, MICU1, MINK1, MISO1, MMP2, MMP7, MMS19, MNDA, MORF4L2, MOXD1, MPST, MRC1, MRC2, MRPL10, MRPL21, MRPL30, MRPL54, MRPS23, MTA2, MTHFD1L, MTHFR, MTMR12, MTMR6, MTRF1L, MUC1, MUC13, MVP, MYBBP1A, MYCBP, MYH10, MYO1D, MYOF, NAMPT, NCKAP1L, NDUFA11, NDUFA13, NDUFA2, NDUFA7, NDUFAF1, NDUFAF6, NDUFB4, NDUFB5, NDUFB7, NEBL, NES, NHERF2, NIBAN1, NLN, NME7, NMRAL1, NOL4, NOL6, NOP2, NOP56, NPC1, NPHS1, NPHS2, NPL, NQO1, NR2F2, NRIP2, NRP1, NT5C1A, NUBP1, NUDT15, NUFIP2, NUP205, NUTF2, OAF, OBSL1, OLFML3, OSCP1, OXNAD1, PACS2, PAK2, PAOX, PAPLN, PARM1, PARP14, PARP4, PBXIP1, PCM1, PCNP, PDLIM2, PDLIM3, PDLIM7, PELO, PELP1, PFKP, PGLYRP2, PHGDH, PIEZO1, PIGR, PIK3CB, PIK3R2, PIK3R4, PITPNM1, PKN1, PLA2G15, PLA2R1, PLAAT3, PLCG1, PLEC, PLSCR1, PLSCR4, PMPCA, PODXL, POGZ, POMGNT1, POP1, PPIC, PPID, PPIH, PPME1, PPP1R18, PRDX4, PRKCI, PRKDC, PRMT7, PRNP, PRODH, PROM1, PSMB9, PSMG3, PTDSS1, PTGIS, PTMA, PTPRJ, PTPRO, PTRH1, PTRH2, PYCARD, QNG1, RAB15, RAB23, RAB25, RAB2B, RAB34, RAB3A, RAB3GAP1, RABEP2, RALGAPA2, RANBP2, RAP1GDS1, RAPGEF1, RASAL1, RAVER1, RBBP5, RBCK1, RBM28, RBM39, RBMX, RBP1, RBP4, RCC1, RCCD1, RCN3, RECQL, REPS2, RER1, RFTN1, RHOG, RHOT2, RIGI, RMND1, RNF113A, RNF20, RNF213, RNF31, ROBO2, RPA1, RPAP1, RPF2, RPL19, RPL4, RPS27, RPS27L, RPS5, RRAS, RRP12, RRS1, RTF1, RWDD4, S100A11, S100A13, SACK1H, SAMHD1, SAMM50, SBF1, SBNO1, SCAMP4, SCIN, SCRN1, SDC1, SDCBP, SEC11C, SEC24D, SEC63, SEH1L, SEMA3B, SERPINE2, SERPINF1, SERPINH1, SETX, SF3B3, SFRP1, SFT2D3, SH3BGRL2, SH3BGRL3, SH3GL2, SKIC3, SLC12A1, SLC25A17, SLC27A1, SLC27A3, SLC33A1, SLC34A3, SLC35B2, SLC39A9, SLC40A1, SLC51B, SLC5A8, SLCO4C1, SMARCA2, SMARCAD1, SMPD1, SMPDL3B, SNCG, SNRPA, SNX30, SOAT1, SOD3, SP100, SPATS2L, SPON1, SPP1, SQSTM1, SREK1, SRP19, SRP72, SRPK1, STAB1, STAT1, STAT3, STING1, STMN1, SUPT16H, SYMPK, SYNPO, SYVN1, TANC2, TAOK3, TAP2, TBC1D15, TBC1D2B, TBC1D4, TBCK, TBL2, TCEAL4, TES, TGFBI, TGM2, THAP4, THRAP3, THTPA, THY1, TIMM21, TIMP1, TINAGL1, TKT, TM9SF1, TMEM147, TMEM33, TMEM65, TMEM70, TMEM72, TMPRSS4, TMSB4X, TMX2, TNFAIP2, TNXB, TOR4A, TPM4, TPP1, TRAF2, TRAPPC11, TRAPPC8, TRIAP1, TRIP12, TTR, TUBB4A, TUBB4B, TXNRD2, U2SURP, UBAC2, UBE2D1, UBR4, UBR5, UBXN4, UCHL1, UMOD, UQCRC1, UQCRQ, USP19, VAMP2, VAMP3, VCAM1, VKORC1, VMA21, VMP1, VPS37A, VPS37B, VPS8, VWA5A, WDR12, WDR72, WDR82, WDR89, WIPI2, WWOX, XPC, XRN2, YBX1, YIPF5, YWHAH, ZC3HAV1L, ZC3HC1, ZFPL1
Column: 12967_2025_6695_MOESM1_ESM.docx-0-PROTEIN_SYMBOL

Genes (36): CES1, CFHR1, CMA1, CPA3, CRYAB, DES, EMID1, FBLN5, HSPB6, ITGB6, JCHAIN, KRT14, LMOD1, LSP1, LTBP2, MANBAL, MFAP4, MFGE8, MMP7, MUC13, MYCBP, MZB1, NQO1, PDLIM3, PLTP, PPP4R2, PROM1, PTGIS, RNASE2, SFT2D3, SLC39A9, STAB1, TGM2, TNXB, TPSAB1, WASHC2C
Column: 12967_2025_6695_MOESM2_ESM.docx-0-UPREG

Genes (49): AGT, AGXT, AOX1, ARSF, C5orf24, CCL14, CD99, CIRBP, CLYBL, COL6A6, COX7A2L, DHRS4L2, DPYD, FAU, FTH1, FTL, GCDH, GOLPH3L, GPX4, H2AX, HBG1, IPO4, MAPT, MB, NDUFA7, NDUFV3, NEBL, NEK7, NOLC1, OCLN, PDZK1IP1, PHGDH, PLSCR4, RABGAP1L, RBP4, REPS2, RPL29, SLC13A2, SLC34A3, SLC51B, SLC5A10, SLC7A9, SRR, TBC1D2B, TSLIG3A, TUBB2B, TUBB4B, WDR72, YIPF5
Column: 12967_2025_6695_MOESM2_ESM.docx-1-DOWNREG

Genes (154): ABHD12, ABHD4, ADH1A, ADH4, AGPAT4, AGXT, AKR1C2, AKR1D1, AP1M2, API5, AQP2, ARFGAP3, ARFIP1, ARHGEF28, ARIH1, ASRGL1, ATOX1, ATP1A2, ATP5IF1, ATP5PF, AZU1, BAD, BCAS2, BECN1, BRD8, BTAF1, BTC, BZW2, C11orf58, CADM1, CASP7, CASR, CBX3, CCS, CD1E, CHLSN, CHMP3, CLCNKA, COL6A6, COMTD1, COX17, COX5A, COX5B, CSTB, CTSL, DBI, DDX21, DHRS4L2, DNAJC12, ELANE, FAU, FBXW8, FECH, FLAD1, GDF15, GNPNAT1, GOSR1, GPT, GTF2A1, H1-4, H1-5, HABP4, HBG1, HCLS1, HERPUD1, HMGB2, HMGN2, ISCA2, L1CAM, LARP4, LNPK, LRRC59, LSM7, LTF, MAP3K5, MAT1A, METAP1D, MMP9, MPO, MRPL57, MRPS18A, NAMPT, NCBP3, NEK7, NNMT, NOL6, NOLC1, OXCT1, PADI4, PAOX, PCNP, PDK4, PIK3AP1, PIK3CB, PKP2, PLGRKT, POFUT2, PPP1R9A, PTER, PTPN18, PTRHD1, RAB25, RABEPK, RABL6, RANBP1, RBM19, RPL13, RPL37A, RPL4, RPS19, RPS21, RPS28, RPS29, RRP1, RSRC2, S100A8, SAA1, SACK1H, SAFB, SCD5, SEC11C, SEC14L2, SF3B5, SLC12A1, SLC1A5, SLC27A1, SLC30A1, SLC35A3, SLC5A1, SLC5A8, SLC7A5, SLTM, SNRPA, SNW1, SPP1, SQSTM1, STMN1, SULT2A1, TIMM10, TIMM8A, TMEM141, TMSB4X, TNFSF13, TPD52L1, TRIAP1, TSSC4, TTC19, U2SURP, UBXN7, UCHL1, VPS37B, WDR72, YBX1, ZNRD2
Column: 12967_2025_6695_MOESM3_ESM.docx-0-UPREGULATED_PROTEIN; 12967_2025_6695_MOESM4_ESM.docx-0-UPREGULATED_PROTEIN

Genes (67): ACTN2, AHSG, BORCS5, C7, CAPN7, CD5L, CLEC3B, COL12A1, COL1A1, COL1A2, COL3A1, COL4A4, CRTAC1, CTPS1, CZIB, DCN, DERL2, DPT, DPYSL3, ECM1, EFEMP1, ELMOD2, F10, FBLN5, FMOD, GALNT10, GNB1, HABP2, HRG, ILKAP, ITGB5, KRT14, LAMA4, LGALS3, LRG1, LTBP2, MGST2, MTMR1, NCAM1, NPL, NRIP2, NT5E, OGN, OLFML1, OSCP1, PCBP3, PDCD4, PIP5K1C, PLSCR3, POSTN, PROCR, PTGIS, QSOX1, RAP2B, REG1A, RRAS, SERPINA6, SERPINA7, SERPINF1, SNRPF, STAT2, TECPR2, TGFB1I1, VWA1, VWF, XPOT, ZNF704
Column: 12967_2025_6695_MOESM3_ESM.docx-0-DOWNREGULATED_PROTEIN; 12967_2025_6695_MOESM4_ESM.docx-0-DOWNREGULATED_PROTEIN

Paper: PMC12172208
